Paper: PMC3672316
Source: Rummagene, which extracts columns of genes from supplementary tables. Genes are given as human symbols even where the study used another organism, and not in the table's order.

Column: v1.xml-Table_1-Gene; v1.xml-Table_3-Unnamed_0
Genes (18): KCNQ3 SCN1A EFHC1 SLC2A1 SCN1B KCNQ2 CHRNA2 SCN2A CHRNA4 ATP1A2 KCNA1 CHRNB2 STXBP1 LGI1 KCNMA1 GABRA1 GABRG2 CACNA1A
